Gene lists read by software from the paper's tables and supplementary files (Rummagene). Names were converted to human gene symbols, whatever the organism studied; row order is not kept.

Genes (10): BCL2 ESR1 MAP2K1 MAPK1 NFE2L2 PTGS2 SERPINE1 TLR4 TNF TP53
Column: HUMU-2026-5859468.nxml-Table_2-Targets

Paper: PMC12813877
